Paper: PMC9822106 (part 90 of 178)
Source: Rummagene, which extracts columns of genes from supplementary tables. Genes are given as human symbols even where the study used another organism, and not in the table's order.

Column: pcbi.1010761.s009.xlsx-Epi_GEMs-V2557
Genes (41): RFX7, UBR1, ANO6, ZBTB32, HIPK2, TUBB6, LMTK2, ULK3, CNOT4, CCDC144A, PDE6G, HMGCR, CDKAL1, SSBP2, TNRC6A, RNF214, ULK2, ZNF557, NUP50, ADAP2, PTER, ANKMY1, SLCO3A1, PHTF2, CYB5D2, ZNF276, SPRR2D, SLC37A3, MAPDA, CUL5, MMRN2, DDHD2, S1PR2, MYO6, ZNF273, EIF4E3, PDCD1, TPCN2, CPE, KICS2, DENND5A

Column: pcbi.1010761.s009.xlsx-Epi_GEMs-V2558
Genes (43): CNOT10, ARHGAP35, PLBD1, CTSO, ABHD2, CCDC159, VIRMA, RAD1, CNKSR3, CTSK, PGLYRP2, TAF1, SLC7A6OS, MRPS24, TTC12, ZNF708, USP12, HECA, SULT1A3, LTBP4, HS3ST3B1, KLC1, SNX29, CXCL13, POC5, TOR1AIP2, RBM34, CABIN1, TCFL5, MAVS, SLC7A7, CNOT8, ZNF83, LRP1, KIF21A, WAPL, SEL1L3, SETD1A, ARMC5, CCND1, RAD54L2, ZNF18, WDR11

Column: pcbi.1010761.s009.xlsx-Epi_GEMs-V2559
Genes (47): PDPR, NXPE3, DYRK1A, SLFN12, DCAF16, GRAMD4, VPS39, SLC10A7, MT1M, ZCWPW1, GRHL1, SNX14, NUDT19, SEC24B, HIPK3, COXFA4L3, TOR1AIP2, EPG5, CXCL8, ANGPTL4, ZNF200, TTYH3, ANKMY1, MTA2, ZNF703, HUS1B, TYK2, COP1, ATG2B, FBXL3, PRCD, FAM193B, VSTM1, B4GALT1, ME2, ZNF316, ASCC3, TMEM200A, GSK3B, S100A2, TNFRSF9, PXN, POLR3A, ALS2, FCGR2A, KMT2B, GFOD1

Column: pcbi.1010761.s009.xlsx-Epi_GEMs-V2560
Genes (45): RENBP, POLRMT, GRIPAP1, TMEM87B, BCL2L11, SLC2A6, RCBTB1, GTF2H2, GPATCH2L, MYBL2, ACAA2, ZC3H7A, MRNIP, LDLR, CENPB, PPP6R2, TNNC2, NBPF9, APOD, TMEM144, KIR2DL4, DENND6A, SLC43A2, CLEC14A, FAM13A, ABHD5, PLPP3, PRR14, ARAP3, GTPBP2, UMAD1, HSF4, ZBTB33, SOX4, MAP4K4, UBXN7, FAS, NBPF14, H2AX, USP53, PPP2R2B, ZNF91, CTTN, VEZF1, NBN

Column: pcbi.1010761.s009.xlsx-Epi_GEMs-V2561
Genes (46): CCR2, H1-0, PRDM15, ERCC6L2, SH2B2, AP1AR, IDNK, ZNF790, SLC25A45, PLEKHN1, MAPK14, CAMK2D, VNN1, CTBP2, HELQ, COL14A1, MICU2, FADS3, C21orf91, ZNF675, KIF20B, SPRR1B, ZNF26, RNF144B, SGSH, LMTK2, DENND2D, ZNF563, ATP1B1, CYP1B1, SLX4, PDE6B, RPRD1B, GATAD2A, EXOG, UBE2V1, FBXO9, GAPT, NPIPA1, ZBTB38, ABHD5, LGALS7B, SERPINE1, CES2, GALNT1, SQLE

Column: pcbi.1010761.s009.xlsx-Epi_GEMs-V2562
Genes (46): NXF1, KLHL27, HUS1, MPRIP, SMIM14, CRYZL1, TSHZ1, ANKRD42, COG2, SAP25, ZNF586, RPRD1B, TRIM39, TOGARAM1, LRIG2, ADAM17, KIF22, PAQR7, FRZB, IL7R, GLCCI1, ATG2A, ACOT4, MRTFB, ZNF37A, ASS1, ASTE1, BRWD3, TRMT6, XPO4, NUDCD3, HFE, CALML3, METTL8, PLEKHG3, NOXA1, RPAP2, NBPF12, ALOX5AP, FMO5, RAPGEF3, CENATAC, ATG13, ZNF550, FEM1C, METTL4

Column: pcbi.1010761.s009.xlsx-Epi_GEMs-V2563
Genes (40): MSR1, PMP22, MMP25, HEG1, PLEKHO2, GNB4, ETFDH, ARHGEF37, ZNF814, MMP23B, NCOA3, ZBTB16, ZEB2, FLVCR2, STX1A, MKNK2, TAS2R14, ZKSCAN8, INO80B, FAS, SAMD9L, DCLRE1C, SERPINF1, XIAP, TTC22, STAM, F3, FOXJ2, ZNF517, NBPF9, DUSP6, ARSG, LRRC27, TAF1C, COG2, GATD3, PROSER3, RLN2, SERINC5, ADA2

Column: pcbi.1010761.s009.xlsx-Epi_GEMs-V2564
Genes (46): CHST15, PIK3R3, NCOR2, FBXO42, ACADSB, LETMD1, RAF1, AMDHD2, TMEM260, VPS53, ZNF680, PTPN12, GABARAP, AGTPBP1, TIMP2, CHST2, SYS1, PPIAL4G, CRADD, PIK3CB, TAB3, PBX2, SLC35E3, LMO2, WASHC1, TNFSF14, TAF6L, SERPINF1, DBF4B, SPRR2A, CSNK1G3, NRF1, GCHFR, ABHD15, CXCL9, HARBI1, ZDHHC18, STEAP1, ACP5, ABHD5, RPS27, UHRF2, COG8, LCORL, RPAP2, CDKN2A

Column: pcbi.1010761.s009.xlsx-Epi_GEMs-V2565
Genes (48): SMAD3, F3, HELLS, FLCN, CORO1C, CXCL1, TADA2B, VRK3, SLC18B1, GEM, ZRANB1, STAT5A, INSR, ALG13, PRR14L, PCNX2, TMEM40, LETMD1, FAM217B, TMCC1, ADPRM, PIGM, INPP5B, SRF, APC, PDE12, ANKRD13A, DSP, COL12A1, TOB1, SLC35E2B, RHPN1, ITGA9, HHAT, ZNF100, EDN2, SERTAD2, PPP2R5A, SLC2A6, ENO3, ISLR, ZSWIM4, PRPS1, TSHZ1, NR1D2, TSC22D1, PDLIM1, VPS13C

Column: pcbi.1010761.s009.xlsx-Epi_GEMs-V2566
Genes (45): APOBR, MAP4K2, ZNF431, PEAR1, TPCN2, ZNF26, BRF1, BRD10, MLLT11, RFFL, RAD1, ZNF551, E2F3, APOBEC3C, HEMK1, SLC49A3, ADAM17, LPAR5, TAF1, CCL19, HENMT1, FBXO3, IKZF4, PARP8, WRN, ZCCHC2, ARID1A, ZXDC, C12orf75, GALNT11, FDXACB1, PLEKHO2, NEK8, S100A13, FAM24B, KPNA6, ZCCHC7, MEF2D, EAF1, TP53I11, ACP6, TARS3, SLC8B1, SMCO4, ATG16L1

Column: pcbi.1010761.s009.xlsx-Epi_GEMs-V2567
Genes (45): EDRF1, USP19, ETV2, AFAP1L2, C2orf42, POU2F1, LY6G5C, DRC8, PCSK5, ARHGAP26, PLPPR2, PGGT1B, DTNBP1, PBX2, FAM76B, RFX7, ZNF280D, AARSD1, TYW5, CAPN3, KRT7, TNFRSF12A, CC2D1A, ESYT2, LCOR, SNAI2, ZBTB4, CCDC174, TUT7, OAS2, SETD1A, KAT2B, S100A11, SLC30A1, EML2, FES, SOS2, SENP6, LINS1, SDR16C5, RBM12, EMCN, DRAM1, FKBP15, INO80D

Column: pcbi.1010761.s009.xlsx-Epi_GEMs-V2568
Genes (48): OSBPL11, CSTA, ZC3H18, ZNF33A, STK24, SPIDR, CHUK, TBPL1, LILRA2, PIGN, EID2B, ALG11, TMEM260, KDM7A, SBF1, TBC1D2B, SLC27A3, CCDC3, DDX60, ID1, DIABLO, LGALS8, CIITA, FOXJ2, CXADR, SPRR2E, CSNK1G3, MMP11, ZBTB37, SPIN2B, VWA5A, TMEM71, FBXO48, BLTP2, DENND4B, DSE, TOM1, BRCC3, PAQR8, HDAC7, SPHK2, ITPRID2, ABHD10, ARHGAP35, CENPL, ZNF865, EXOSC6, LPIN2

Column: pcbi.1010761.s009.xlsx-Epi_GEMs-V2569
Genes (46): ZNF12, E2F3, NACA2, ACLY, GBP1, DUOX1, ZNF169, ARSA, PHTF1, MPV17L, ZNF510, SLC9A6, ICE2, LCN2, SSTR3, TYMS, SNIP1, EPHA1, RINL, ERMN, PLXNA3, GOLGA8A, TGFBR3, RNF24, HTT, SLMAP, ATF2, HAUS3, SIGLEC14, WWTR1, XIAP, KLHDC4, ACAP3, CTDP1, CEP295, TBC1D9, CMTM2, HIP1, UBE2Q1, COL7A1, MLLT10, HTRA1, ZBTB20, ZNF124, MYBL2, MYL9

Column: pcbi.1010761.s009.xlsx-Epi_GEMs-V2570
Genes (41): CPT1A, LCN2, AGTPBP1, KCNMB3, STXBP3, AJM1, NECTIN4, CALHM6, TIAM1, C5AR2, GALT, CNTRL, STK39, VPS36, C2CD4B, ATG2A, SMARCA2, GFOD1, B3GALT4, SYNGAP1, SUN1, ZNF461, ZNF557, TOB2, PRCP, CREBBP, HSPA1A, CDKN2AIP, APOOL, SLC25A44, PPM1N, DTNBP1, MTERF1, MICAL1, FAM167B, ZNF786, NEO1, PPIP5K2, ZBTB2, EDRF1, ETFBKMT

Column: pcbi.1010761.s009.xlsx-Epi_GEMs-V2571
Genes (46): PDPN, KRT75, CDCA7, BEST1, REXO1, SOX2, GAN, USP36, CSF2RA, SZT2, BCO2, CAPN12, FIZ1, NR3C1, CAPN15, USF3, SPHK2, DNAAF2, MICAL1, TRMT2B, ARHGEF37, DUSP5, RABL2B, BAMBI, ZSCAN5A, BICDL1, PRRX1, TMCO6, SRGAP3, HEATR5B, TAOK1, OSBPL5, S100A16, ZNF516, ARRDC3, ARID1B, CXCL16, ZNF439, TSPAN13, CENPW, PTGDR, ARMCX3, INKA2, ZNF557, JAZF1, PITPNM1

Column: pcbi.1010761.s009.xlsx-Epi_GEMs-V2572
Genes (49): PPFIA1, MT1M, TMEM181, RABGEF1, MED29, RDH11, ATXN7, ARHGAP17, BASP1, EXOC4, RHOV, IGSF8, MFAP2, CLK4, P2RX5, PURB, THY1, TMEM87B, NCF1, G2E3, ARAP3, GBP5, GPATCH2L, EPS15L1, S100PBP, PTN, URGCP, AGO3, STK26, POM121C, KLHL8, PROSER3, COL7A1, SLFN12, PCNA, NEK9, ZNF652, FBXO48, VPS54, PTPN12, KRT4, RELT, CD59, MTM1, FNDC1, ERCC5, NFATC2, CYB561D1, GTF2H2

Column: pcbi.1010761.s009.xlsx-Epi_GEMs-V2573
Genes (46): PGBD4, ARSA, LOXL1, ACTN1, EPHA1, NAA16, HAS2, LCORL, CENPC, TMEM80, ZNF83, TOR1AIP1, RDH13, SH2B3, APOLD1, AMDHD2, GZF1, TYK2, BRAF, EFNA1, CD72, HK2, KRT17, ZFYVE16, RPS6KA3, WDR44, EIF5AL1, EEIG2, ZNF829, MAP1LC3B2, SLC36A1, ACTA2, CDKAL1, CBFA2T3, NR2C2, TGFB3, ZNF281, BICRAL, PPP1R12B, REXO1, PACS1, IGFBP3, SNAPC1, CISH, C2orf42, SGSM3

Column: pcbi.1010761.s009.xlsx-Epi_GEMs-V2574
Genes (43): GZF1, PACS1, MTMR3, TUBA1C, MOSPD2, CDK17, ANKRD28, TPRN, SRGAP2C, JADE2, ADA, DNAH1, D2HGDH, TPCN2, TYK2, ASPM, TYMP, PHF12, PSME4, PELI3, KIZ, HMG20A, GXYLT1, JSRP1, ZNF277, DRC2, HMGCR, RBM27, PITPNM2, ITPRIP, HIC2, BHLHE40, YJEFN3, TIPARP, PRSS8, TMEM106A, CTBP2, ATP2B4, RAB21, LAMB2, PRICKLE4, GAPT, CENPB

Column: pcbi.1010761.s009.xlsx-Epi_GEMs-V2575
Genes (47): SMCR8, C10orf95, TBC1D5, SLC9A9, CA11, C2orf76, PUM2, CALHM6, RNF38, BRD10, ASGR1, SP4, JSRP1, SLC26A2, NECAP1, VPS13A, RUBCN, RHEX, XPO4, RUNX2, SLC35E1, SPATA33, TET2, ANKRD49, NDOR1, PDLIM1, HFE, ERMAP, DMKN, CD59, PCNX1, GCNT2, CLEC4A, GDAP2, POM121C, CYP27A1, JMJD6, ZNF721, ATF7IP, ARHGAP27, TACSTD2, SETD7, BORCS6, ASXL1, WDR11, OVOL1, EPHA1

Column: pcbi.1010761.s009.xlsx-Epi_GEMs-V2576
Genes (42): TIAM1, EXOC8, ARHGAP17, RDH13, SLC26A11, CHD8, CHD7, POFUT4, PGD, APOBEC3A, MMRN2, COL4A2, SPIN2B, URGCP, USP51, ING5, MT1G, INTS6L, ATXN1L, SFXN3, CPD, FBXO38, TENT5A, TTC21B, CTBS, DNASE1L3, USF1, MCRIP2, CEP250, ABRAXAS1, PYROXD1, INPPL1, KPNA5, SRRT, RGS16, SLC33A1, CPT1A, TUBA1A, RPL7, EAF1, CCDC152, ZNF16

Column: pcbi.1010761.s009.xlsx-Epi_GEMs-V2577
Genes (41): MXI1, DENND3, C10orf95, CTBP1, AUTS2, KCNN4, PIGM, TPRN, LRRC27, CEP192, ZDHHC20, KDM6A, MS4A2, CH25H, BNIP3L, EMP2, MFHAS1, B3GAT2, CA2, TMEM91, TTC38, FHIP1B, BCAS3, SBK1, SIRAL2, IRF9, DNAJC13, VCPIP1, IER2, DHFR2, APC, POFUT2, APOD, OAS1, USP4, SPHK2, GPX1, BRD9, SLC49A3, CUTC, APBB1

Column: pcbi.1010761.s009.xlsx-Epi_GEMs-V2578
Genes (47): CRTC3, NPRL3, SESTD1, MEF2D, SYTL3, XYLT1, RPS6KA3, FMNL3, ZNF384, EGLN3, FCHSD1, PHC1, TRIM11, WASHC1, TCFL5, PARP10, PTP4A3, EPHA4, MAN2B1, SPHK2, NUP107, XPNPEP3, PI4KB, RFX1, SIGLEC14, ANKDD1A, ARL14EP, MAN2A1, ERCC6L2, PNPT1, H2AC6, PSEN1, SPMIP4, ECHDC2, OSBPL11, VPS33B, ZFAND4, RAPGEF6, RNF146, TYMS, ETV6, WDTC1, PYHIN1, SLX1A, RTN1, ZNF669, IPMK

Column: pcbi.1010761.s009.xlsx-Epi_GEMs-V2579
Genes (44): ETV3, ST6GALNAC6, CLK2, SLPI, TMEM244, TET2, JUN, SH3TC1, YPEL2, ADAT1, IKBKE, SCN1B, ZNF615, FBXO11, TAF6L, SEMA3B, ZNF275, RNF170, ZNF669, IQCB1, RAP1GAP2, DTNBP1, PIEZO2, DHX57, ADNP, MYADM, BTN3A3, TUBB2A, BAG3, WDR44, IFITM1, CYRIA, METTL22, HSPBAP1, TYMS, GMFB, MT1X, SLC38A7, SNX13, CNNM3, EID2B, IGFBP4, NTHL1, STAT5B

Column: pcbi.1010761.s009.xlsx-Epi_GEMs-V2580
Genes (43): ARHGEF7, GTF2H2C, FBXO46, HDAC4, NICN1, ABHD3, LRIG2, NPDC1, CENPB, ABTB3, NEFL, DCP2, GFOD1, NBL1, KCNN4, ZNF284, MEMO1, DRC8, ZCWPW1, CCDC174, PDE7A, DDX3Y, RBSN, CHRNB1, SUN1, MDC1, HSPA1A, DHRS1, BEX5, ATG2B, PPP1R10, FANK1, RNF6, HELQ, VPS41, HEXIM1, PTAFR, NNT, EZH1, SLC25A30, PFKFB4, ABHD10, CAV2

Column: pcbi.1010761.s009.xlsx-Epi_GEMs-V2581
Genes (44): CD8A, NOMO1, ACSS2, RAB11FIP1, URGCP, ZNF141, PERP, WDFY1, CALHM2, CDKN2D, BMAL1, MANBA, RELL2, ZNRF2, SEC24D, KLF16, AP3S2, SOCS3, VILL, ZNF646, KLHDC10, CEMIP, ATXN7L1, ZNF836, AKAP17A, ZNF350, RPL23A, TMSB15B, CUL4B, SYNJ2BP, RFX2, INTS1, TBL1X, NUMA1, ERCC5, USF3, DGAT2, RMND5A, CBLB, MTMR11, PRRT3, NECTIN2, TAOK1, POLI

Column: pcbi.1010761.s009.xlsx-Epi_GEMs-V2582
Genes (42): TTC13, LGALS9B, RAMP2, CLDN7, MLH3, ARPIN, TCF7L2, POC1B, OTULINL, KLK11, GUCY1A1, SCPEP1, SPG11, DCAF16, ZNF557, DMAC2L, PFKFB3, FBRSL1, ZNF814, TBP, C11orf71, GMIP, TMEM260, PIM2, TRAPPC11, RALGAPB, VPS33B, DENND1B, HUWE1, ANKRD28, C2orf69, TENT2, KLHL17, KLHL12, RP2, KIF3A, JADE1, PURA, CPNE2, TTC33, PHF2, NUP214

Column: pcbi.1010761.s009.xlsx-Epi_GEMs-V2583
Genes (47): ZNF75D, ITPK1, UBXN2A, PRPF18, RBSN, HCFC2, TMEM65, L3MBTL3, TLR8, RMDN2, RASGEF1B, BRCC3, MKLN1, MR1, NAA40, IRF7, TRIB3, IPO8, DNAAF2, HBEGF, CEBPA, GAPDH, GRAMD4, TMOD1, LIN37, GABARAPL1, FRAT2, MMD, ADIRF, LPAR6, SGTB, KCTD18, CEP135, LLGL2, ASAP1, RASSF2, SENP3, SLC15A4, TARS3, HAS1, KPNA6, ADAMTS6, GCNT1, MFHAS1, MCRIP2, JADE2, GPR68

Column: pcbi.1010761.s009.xlsx-Epi_GEMs-V2584
Genes (46): SLC25A44, SS18L1, ZNF600, SH2B2, ENPP5, PTN, ITCH, STAT2, NR5A2, GPR132, TSC22D2, MAPK14, ZFX, MT1F, CATSPER2, SPATA20, AMPD2, IRS2, MCOLN1, ANKRD28, ZNF701, FCHO1, ZNF707, ZNF764, MMP3, SPRR2D, MAVS, METTL3, GPR141, PIK3C2A, MINDY2, POLG2, NPLOC4, RABL2B, ANKRD36, CEBPD, NGLY1, ZC3H4, ZNF44, PSEN1, N4BP2, MED17, GALNT6, ARSB, RPRD1A, JMY

Column: pcbi.1010761.s009.xlsx-Epi_GEMs-V2585
Genes (46): PRRX1, PDZK1IP1, TIAM1, BLOC1S6, ZNF141, PXDN, ZNF783, PRCD, NAAA, MCM3AP, ZNF134, DENND6A, SMPD1, SIRT1, MNMIP1, KIN, ARIH2, MCTP2, KCTD21, SEMA3C, IFRD1, ITGAX, MICAL3, MGA, SLC30A1, VPS8, ZBTB4, CAPN10, MESP1, UNC13D, SRGAP2C, SLC2A11, ELMOD3, FAM169A, SELENON, SEC16A, SLC27A3, SETD6, KRABD2, NOL12, TUBGCP4, ZNF136, BROX, DBT, C1orf174, EXOC6

Column: pcbi.1010761.s009.xlsx-Epi_GEMs-V2586
Genes (48): TUBD1, ZNF502, TBCCD1, CEMIP, DYNC1LI2, P4HTM, SMAD5, GABPA, CORO7, SATB1, HFE, CUL3, CENPC, AP1G2, ZNF302, KLHL27, HARBI1, GATD3, SPMIP4, ZNG1B, ASCL2, ENDOV, MMD, MTMR9, LDLRAD4, MARF1, GLE1, FBXO3, GAS1, MXD1, LGALS1, RCHY1, RANGRF, PPIP5K2, MYL11, SETD4, TTLL4, CIITA, ZNF592, UTS2, KDM4B, EPAS1, TLR1, SELENON, LAT2, THSD1, TNFRSF10A, YPEL1

Column: pcbi.1010761.s009.xlsx-Epi_GEMs-V2587
Genes (43): ALKBH6, LINS1, WDR76, LRG1, WIPF2, STATH, SOX9, FAABTP, DAAM1, RASSF4, RGS14, DIPK2A, B3GALT4, WDFY2, CD7, CALHM6, PPFIA1, ITGB8, ZC3H12D, ARHGAP27, NCK2, KLC1, RFX7, SLC35E2B, VCAM1, GRAMD4, ZNF516, GSTP1, ASNS, VWF, SORT1, DHX8, SPATA2L, SYNJ1, WDR59, ZSCAN9, OLFML3, LYRM1, TRAPPC2, CPT1A, CES4A, HNRNPLL, E2F5

Column: pcbi.1010761.s009.xlsx-Epi_GEMs-V2588
Genes (44): ZBTB35, MED14, PRKD3, FOXJ2, SERTAD3, NOTCH1, ELL2, SENP7, FSTL1, TMEM131, EPS15L1, GTF2B, DHX57, SERPINF1, SHD, PRKAB2, RARRES2, PPWD1, MMP19, UBLCP1, MFSD11, RHOB, COX18, FAM76B, RGS14, SNX18, ZNF740, CLEC14A, ZNF335, SOS2, CCDC191, BAHD1, SCAMP1, ACSL1, HAGHL, GGT5, NACA2, ZNF407, SERINC2, CREB3L2, SNRNP48, RNF141, MEPCE, HIF1AN

Column: pcbi.1010761.s009.xlsx-Epi_GEMs-V2589
Genes (41): E2F3, PIK3CB, GDF11, CEMIP2, ARRB1, MBNL3, DPF2, ADM, NMB, FBXL3, KCNJ8, CCND1, OPN3, BCAT1, ZMYND11, MBTD1, PBXIP1, TRIM25, ZNF551, KDM7A, PEAR1, ANO9, GALNT6, BLTP3B, MTMR12, NXF1, ZBTB33, LIPT2, CORO7, ABHD10, MYADM, REL, MR1, VRK3, DCAF1, HDAC9, SLC5A3, GAB1, ZNF875, H3C10, WDFY4

Column: pcbi.1010761.s009.xlsx-Epi_GEMs-V2590
Genes (43): PRRC2A, RUBCN, DBT, PAQR7, NLRX1, ZNF14, PRKRIP1, TUBB4B, KANSL3, ZNF551, MALL, GBA2, C5orf63, FBXO21, RIN2, MEI1, ZNF468, IL1RN, RYBP, RAMP2, PPP1R9B, SRBD1, GIGYF1, ORC4, RNASEK, BCL6, RAB27B, CDAN1, TTC22, SYNC, SHROOM1, TMEM40, PLXNB2, AGAP2, LOXL2, GEM, DGKD, MYD88, MAP3K7, SF3A1, NBPF3, HACD4, DMTF1

Column: pcbi.1010761.s009.xlsx-Epi_GEMs-V2591
Genes (43): ATP6V0A2, CIDEB, LPCAT1, QTGAL, CALHM6, CCDC186, ARPIN, ASB1, ZNF573, NEDD1, CES4A, PCED1B, KLHDC7B, CPAMD8, GAS6, KIAA0825, FICD, FUCA1, ZNF451, IRAK4, SFXN3, POGK, PHF12, GATAD2B, ZNF707, KIF1B, SEC24D, MCM5, FGR, FRS3, ZNF319, NPC2, ZNF563, ZNF317, PRKAA1, NAIP, BMI1, STAMBPL1, STK11, RBM27, MAP4K5, SUCO, IPO8

Column: pcbi.1010761.s009.xlsx-Epi_GEMs-V2592
Genes (44): RUFY2, TRIM14, LIPA, ZDHHC18, NEMP2, ALG11, ORC4, MBD2, PPP1R21, TPRG1, XPO6, SGF29, UBR2, COQ7, PIK3CD, TSGA10, IGIP, RBM15, PTGDS, ZMYM5, KDM3B, DUSP14, FCHSD2, KLF12, NCAM1, ATG13, ARHGAP35, RRM2, PTGER2, CDKN2AIP, FKBP15, NCOA2, ZNF554, APAF1, OTULINL, TARS3, DMXL2, ZNF430, BLTP2, SYT11, KDM2B, GBP3, MEPCE, CLSTN1

Column: pcbi.1010761.s009.xlsx-Epi_GEMs-V2593
Genes (44): MOSPD2, STRIP1, TMLHE, MEX3C, PLXNA3, BANP, MRPL53, CUL4A, KMT2D, TNF, INPP4A, IRF7, ZNF740, CLEC11A, FBXW4, ZDHHC1, ABCD1, TMEM245, COL1A1, STX17, SOX17, CHN1, ZNF527, NHLRC4, CORO1C, USE1, DAGLB, GSK3B, ATXN7L3B, STAT5A, TRIM58, KIF21A, USP18, STEAP1, ZBTB37, MCM3AP, ARMH3, THAP7, COL17A1, RBMXL1, FBXW11, ELP2, UNKL, BLM

Column: pcbi.1010761.s009.xlsx-Epi_GEMs-V2594
Genes (43): LIPA, ZNF212, NOMO1, ZDHHC17, NUFIP2, CEP126, UBAP1L, CCR6, BEX2, ZNF394, UBE4B, FBXO48, NAA30, ACE, TFRC, GAPVD1, MDM4, ANKRD44, RFTN1, CEPT1, SPATA20, MYC, FLVCR1, WASHC4, S100A7, AKT3, GOLGA7B, KMT5C, DYNC2I1, NUSAP1, ZNF570, TPCN2, SYNGR1, SLC35E3, RIPOR2, LGALS8, STRIP1, SCAF4, YBX3, SRGAP2B, WDR6, GABARAP, BAHD1

Column: pcbi.1010761.s009.xlsx-Epi_GEMs-V2595
Genes (47): RBM15, ZMYM6, TRIB2, ACER3, COX18, NGDN, NFKBIA, ORC2, ULK3, ETV3, ADTRP, LFNG, PIK3C2B, PITPNC1, ITCH, SMAD1, BBS2, TNRC6C, FLOT2, URGCP, RNF38, FCHSD2, ELK4, RAB13, TFCP2, ULK4, SIPA1L3, TRIM25, SULF1, SH3TC1, APBB3, PHF2, TMF1, SLC16A13, DICER1, ZDHHC20, RGS14, ATP8B2, CBL, SLC16A7, GNL3L, JADE2, WDFY3, LRRC14, CCR7, RNGTT, SYNE3

Column: pcbi.1010761.s009.xlsx-Epi_GEMs-V2596
Genes (45): CCDC186, GSTP1, DAPK2, CRCT1, RUBCN, C2CD5, PTPRS, HAUS2, YTHDC2, NRDE2, HMGCR, NKRF, GCA, WARS1, RNF6, NAPB, BGN, EIF3C, FAM193A, C11orf96, SH3BGRL2, ZNF611, CSRP2, PLAC8, AP1AR, PECR, ITPR1, AP1S3, VPS13D, MED17, CHERP, GNA13, NPHP3, IL17RB, PHLDA2, XCL1, INTS4, DUSP10, SNX13, ZNF529, PFKFB4, NCK2, VPS37B, KIN, MEF2A

Column: pcbi.1010761.s009.xlsx-Epi_GEMs-V2597
Genes (44): MANBA, DIS3, NIBAN1, ZNF585B, NOTCH2, EGFL7, ZNF785, HPGD, CYB5D1, TNFSF12, DICER1, DDX19A, DHRS3, RFNG, TPD52, MXRA8, TMCC1, SLC2A4RG, HSPA1B, SETDB1, TRABD2A, FCSK, ZBED6, CCNL2, KLF11, CFL2, FOSL2, CDK10, PREX1, TMEM167B, RNF111, MAPDA, FBXL4, RAB27B, ANGPTL4, ZYG11B, RLN1, SYK, CLCN6, ODAD3, SAP25, NEK4, NAMPT, ZNF875

Column: pcbi.1010761.s009.xlsx-Epi_GEMs-V2598
Genes (45): SUCO, STK39, BNIP3L, PPP1R10, NBR1, TAS2R4, RASSF4, DTNBP1, OSGIN2, RNF146, MSH3, MAOB, GTPBP10, INO80B, C3orf62, ZNF263, DAAM1, SFT2D2, LYPD3, TRIB1, CREB5, QRSL1, ATXN1L, GZF1, SETBP1, ZNF432, TMEM80, TMUB2, PROCA1, USP19, C6orf47, ASXL1, ITGB4, NDE1, OTUD7A, NBPF10, PABIR3, ZNF787, TAPT1, MCM7, CTDSPL2, NPRL3, GFOD1, MIS18BP1, RENBP

Column: pcbi.1010761.s009.xlsx-Epi_GEMs-V2599
Genes (46): IDNK, PPP1R12C, CCL17, SLC37A3, ARK2C, TMED8, SBF1, GLCCI1, SDC2, MS4A1, USP49, BCL6, PXN, UBE4B, CCDC14, PROB1, ARHGEF26, NAPB, ZHX2, CHST15, KIF1B, FDXACB1, CSTB, SUPT6H, PYROXD1, MPPE1, MAP3K1, DENND1C, TRIB2, PRKCE, ARHGAP12, SLC4A7, KDM2B, KLHL8, INPP5A, SPP1, SPARCL1, TCEANC, SOCS5, TRIM13, JAM2, ZBTB14, TNC, ZNF740, RASA1, MEF2C

Column: pcbi.1010761.s009.xlsx-Epi_GEMs-V2600
Genes (47): PLEKHB1, CHML, NPW, CNOT9, ASB2, PDE12, PTPRS, UGGT1, CEP57, ATXN7L1, ZNF397, GPANK1, TOP2B, SERPINB5, ARHGAP17, COG1, FSAF1, ZNF845, TTC32, CCDC186, KIF21A, GOLGA8B, H3-5, RNF14, SDR39U1, MED29, VHL, MPRIP, PIK3C3, TRAF5, FOXJ3, PGGT1B, CFL2, TNFAIP2, HEATR5B, HAUS3, PLEKHG2, LCN2, EZH1, KLF12, STK26, KIF13B, SOBP, KLF16, CDC42EP4, BRF1, PDZD4

Column: pcbi.1010761.s009.xlsx-Epi_GEMs-V2601
Genes (48): XKR8, ZNF234, LIMK1, PLK2, MUC1, ADNP, CLDN10, NCK2, ZNF451, NPAT, WAPL, AGO3, CCNT1, RUFY1, POFUT4, SLC25A26, CR1, HIF1AN, TOP2A, ACADSB, ALG11, MYL1, MMGT1, UMAD1, TMEM267, ZNF280C, RLF, FAM228B, HNRNPUL2, APMAP, FOXO3, CTBP1, WDR5B, MRPL1, PURA, FAM76A, ALDH3A1, PPP1R3B, SPOP, ATP7A, ABCG1, AK9, ZNF830, SENP7, ARIH1, ADGRL2, DOT1L, ID1

Column: pcbi.1010761.s009.xlsx-Epi_GEMs-V2602
Genes (42): PTAFR, LRRC28, CDADC1, UBA7, PGD, CEPT1, RFX3, TSGA10, EPB41, SACM1L, DUSP1, CCDC102B, RGS16, IDE, UTY, SLC27A3, ACSL4, WWP2, C2CD2L, CCNG2, ICA1, PROCA1, GCH1, S100A2, ZNF836, HGSNAT, NCF1, CCN2, MMD, FAAP100, ACSS2, SCAF4, MSRB1, PRMT9, SPON2, CPQ, KDM4C, FHL3, WIPF2, ZNF707, METTL15, TBC1D4

Column: pcbi.1010761.s009.xlsx-Epi_GEMs-V2603
Genes (47): ZNF414, SLC43A2, RERE, GGA3, LIN7A, B4GALT1, TUBGCP6, ATF3, KDM3A, HMGCR, FBXL20, LSR, DZIP3, ENG, EXOC8, EPHA2, LRP1, ABCB7, IL23A, PSEN1, ZNF267, RGP1, SWT1, ZNF557, HIP1, BMI1, TMEM170A, C2CD3, APPL1, SELENON, PKIG, GCC1, CNOT11, AGAP4, ATR, ZNF248, DENND2C, SNX18, STAT4, ANKRD52, TUBA1C, VPS26B, RASSF6, NR2F2, ZNF84, GXYLT1, CHML

Column: pcbi.1010761.s009.xlsx-Epi_GEMs-V2604
Genes (46): GNG4, PAXBP1, SMIM1, ZNF646, SIK3, EDN1, NBPF19, AGR2, TNNT1, ZNF780B, NIPAL3, UBE2G2, KCNQ1, SSBP2, GOLM2, GLMN, MSRB1, B3GNT2, RNFT1, MTMR9, DAPK1, GDF11, KRT4, FAABTP, GNAQ, CNOT9, AASDH, TFCP2, CHML, RANBP2, SNX18, ISG15, MIOS, ODAPH, ZNF107, HSPG2, ITGAM, ELF4, TBL1X, CEP192, KIR3DL2, SLC23A2, GSN, ZNF181, LYRM7, PLXNC1

Column: pcbi.1010761.s009.xlsx-Epi_GEMs-V2605
Genes (46): SELENON, SEMA4A, PITPNC1, XIAP, MAN2C1, ITPRID2, TRUB1, LYN, NCK2, EPCAM, RC3H2, PTGES, H3-5, ZNF445, DEPDC5, LTA4H, NDRG1, GTF2H2, VNN1, ZNF844, VCAM1, TPCN1, CLN8, NRG1, ADNP, METRNL, KRT15, UGGT1, ATP5MGL, BAG5, KRI1, SNX18, LYRM7, FIG4, PLEKHB1, MON2, ZSCAN26, ARHGAP35, SEL1L3, YY1AP1, CRTC2, PRKAR2A, TMEM65, GNL3L, MTA2, ZNF182

Column: pcbi.1010761.s009.xlsx-Epi_GEMs-V2606
Genes (46): GPR171, MIIP, HDDC3, PPFIBP1, TSC2, LY75, MLH3, CUL5, TNIK, CDK11A, SMAD1, KCNMB3, RDH11, OBI1, STRADB, LEF1, PEX6, ENPP2, MCF2L2, ZFP90, NBPF14, BRF1, SGMS1, BICRAL, ZNF211, PGGT1B, ITFG2, PPP1R12C, KLHL28, TRUB1, UBE2C, CXCL13, AGO4, ZNF516, BCAM, CCNB1, CDKAL1, G2E3, TSPAN7, SYNM, ZNF816, GPR18, R3HCC1L, CTBP1, SPRR1B, FBRS

Column: pcbi.1010761.s009.xlsx-Epi_GEMs-V2607
Genes (40): COG3, IL18R1, CAV2, XPC, CPVL, USP49, DPP8, SOX18, CSRP2, POC5, ZHX3, CALCOCO1, CCNT2, ECE1, PTBP2, TUBE1, ETNK1, SPEF2, WIPF2, MPZL2, ZSWIM8, SLC25A42, CDH23, ZNF573, PXDN, CENPB, NEK8, NR2C2, PRMT9, SPRY1, LIMA1, MMP11, NR2F2, C19orf47, TCTN3, FXYD3, RBM34, PELI1, ARHGAP29, NEK7

Column: pcbi.1010761.s009.xlsx-Epi_GEMs-V2608
Genes (44): ADGRL2, PIEZO1, SLC38A9, EGFL7, ZNF776, ZNF841, HK2, NPIPA1, BMI1, PILRB, CCN5, AP1M1, TMEM192, CD36, MBTD1, PRR4, YBX3, KLK10, SDR39U1, PGBD2, SLC10A7, ENPP4, RAB33A, MACIR, PRRX1, LYG2, STK26, ZNF557, ZMYND8, ATP13A2, TRIM8, SERPINI1, SPSB2, SFI1, APOL3, DXO, MAD2L1, ACRBP, GJA1, AGO3, DDX10, S100B, LAMC2, ZNF267

Column: pcbi.1010761.s009.xlsx-Epi_GEMs-V2609
Genes (43): TMCC1, RNF24, ALDOC, ZBTB24, STC1, BLTP3A, SEMA7A, TBC1D20, ZCCHC3, DCP2, ADAM15, NPHP3, AXL, NNT, FAM13B, NCOA2, FBXL4, LRRC14, ZNF480, TCIM, PARD6B, MAP3K7, INTS8, PRPF3, ZNF169, PLPPR2, ACCS, SBF1, PLAAT2, MTMR6, RXRB, PHTF1, BANP, ENPP5, ULK4, MPHOSPH9, BBC3, RIMKLB, AXIN1, SLC25A53, HECTD4, ZNF302, ARMC8

Column: pcbi.1010761.s009.xlsx-Epi_GEMs-V2610
Genes (46): TUG1, FNDC3A, RPS6KA3, ERCC5, CIMIP2B, ANKZF1, MMP25, SRGAP2, EHBP1L1, RMND5A, STX1A, WDSUB1, ARMC7, NUP107, STRIP1, MRPL53, SOCS7, FOXJ2, ANKRD37, CCDC80, LAMA4, RBBP5, TRIM14, BMP2K, TUBGCP2, FAR1, SFRP1, TMCC3, MTMR6, SGK1, GIGYF1, CALHM6, KRT86, AREL1, PGGHG, CD24, TBC1D10B, EP400, PRKCQ, LETM2, LCAT, FYRD1, BTG1, TMOD2, PLCH2, PPFIA1

Column: pcbi.1010761.s009.xlsx-Epi_GEMs-V2611
Genes (45): PGBD2, ZNF274, TRIM41, INTS4, GPNMB, LLGL2, TMUB2, MTMR12, ZNF554, SMAD5, DYRK2, GALNT11, CDS2, CCDC146, C1QA, TUBA1B, SP2, ERO1A, RAB8B, RECQL, PIK3C3, DEFB1, IKBKB, GNS, ABCB10, ZNF385A, DENND2C, SPRR2D, KCNMB3, FAM76A, OCEL1, TIPE2, USPL1, NADSYN1, FNDC3B, PTGR3, DAPK1, JAZF1, ZBED4, SIK3, BPGM, DCP1B, CCDC159, SPNS2, CFL2

Column: pcbi.1010761.s009.xlsx-Epi_GEMs-V2612
Genes (41): ERO1B, STXBP5, HNRNPLL, CCDC146, ISG20L2, MOSPD2, UQCC5, CRTC3, NUAK2, ARHGEF2, NFX1, QTMAN, ZBTB49, COP1, MMP1, ARHGAP17, ARID2, TMPRSS11B, RBP7, POLR2M, BNIP3L, SAMD10, TAF3, ZNF212, PCDH1, PPFIA1, SEMA3C, NFATC2IP, INPP5A, VPS9D1, FAM110A, CWC22, MTMR11, IFI44L, SLC9A6, PLOD2, PLPP3, LMNB1, RNF130, CH25H, IDE

Column: pcbi.1010761.s009.xlsx-Epi_GEMs-V2613
Genes (44): OTUD5, ZBTB49, MED14, VRK3, DNAJB1, SCAMP1, TGFBR1, PPP1R21, TSPYL4, COL1A2, METTL18, NXF1, FOXO1, PHC3, POU2F1, ANKRD27, TF, CLN8, FSAF1, DNAJC27, ADAT2, CNOT9, PARP10, GIGYF1, MTMR9, CCDC159, INTS6L, EBLN2, TUBGCP5, ECHDC2, SLC12A6, ZNF597, NFIB, APBB1, MCM3AP, VPS50, H2AZ1, STXBP4, TPM1, TMEM87B, MCTP2, GCH1, HSPA1L, CA11

Column: pcbi.1010761.s009.xlsx-Epi_GEMs-V2614
Genes (44): GBP3, NFKB1, ZDHHC1, PLCE1, UPF3B, ZDHHC6, TPM1, LCOR, NPEPL1, DENND1A, IL1R2, CC2D1A, SLC46A3, MCM3, C1R, VAMP4, HHEX, NAIP, ZKSCAN2, ZNF839, UBR5, ABCB10, NR2C1, AKT3, HUWE1, RNF214, HACE1, WDFY1, SMAD5, FLCN, SOX18, CNTRL, ZNF766, C11orf71, HMGCR, NICN1, TTF1, CAPN10, RGS9, ZNF75D, ACTC1, APOBEC3H, SRGAP2B, TTBK2

Column: pcbi.1010761.s009.xlsx-Epi_GEMs-V2615
Genes (47): ZNF480, ENPEP, IDE, SFN, SCG5, EXD3, USP7, APC, CTDSPL2, ITPRIP, FAM219B, CD9, TNKS2, DNASE1L3, GDPGP1, METTL18, TMCC1, PRMT7, TMCO6, SLC8B1, IFITM1, NSUN6, FCGR2A, PELI3, MAPDA, GAPVD1, CDA, FLVCR1, KDM4B, SEC24C, IFT38, PNPLA6, DCP2, COG1, ARAP1, SOCS5, DDHD1, KRT5, GCLC, DNAJC27, HAGHL, YTHDF3, SP3, RAB11FIP2, KIF20B, CPQ, RAB13

Column: pcbi.1010761.s009.xlsx-Epi_GEMs-V2616
Genes (41): ZNF865, TDRD7, ZMYM6, SENP3, PDE4D, FHIP2B, SLC25A36, FADS3, CERT1, RSKR, OSBPL7, SLC36A1, AKTIP, ALOX5AP, MCM9, NDRG1, CIC, DCAF1, ATP13A3, SMAGP, PPIL2, ATF1, PTAFR, MAN2A2, TUBA1B, HASPIN, ADAMTS2, VMO1, ZNF26, GOLM2, ARHGAP11B, TRIP12, RBKS, ATG2A, E2F3, DENND11, SHISA2, CCDC144A, COL4A1, HDAC9, CCDC7

Column: pcbi.1010761.s009.xlsx-Epi_GEMs-V2617
Genes (47): SNCA, INAFM1, S1PR3, WASHC1, CES4A, ZNF468, USP12, ATE1, RIGI, SENP6, IER3, WHRN, HIP1R, SEC23IP, SERPINF1, SPSB2, FGF7, STK32C, TMEM161B, HENMT1, RAB33B, HOMER1, EPG5, TRIM21, KMO, ADAP2, TIMD4, PLPP3, ZNF721, HECA, KDM3B, ZNF76, LGALS3BP, TTPAL, ZNF587, BLTP1, KMT2B, PHKG1, CBR4, EXOC8, PWWP2A, ARHGAP26, STK38L, ZNF682, XPO7, HYAL2, CLK4

Column: pcbi.1010761.s009.xlsx-Epi_GEMs-V2618
Genes (41): CTDP1, PADI4, IL12RB2, TAPT1, ZNF776, LTO1, ZNF274, GATAD2B, STRN3, MICAL2, PRDX1, BACE2, PUS10, RPUSD2, DUSP28, PGGHG, SLC8B1, SPINT2, PTBP2, XPO7, MAP4K2, ZNF839, FANCA, SPATA33, CEP290, PPP1R3B, AMDHD2, TAF6L, CCDC9, TUBB6, MS4A4A, PDE4A, C2CD5, SYCE1L, ABCG1, CXXC5, ZNFX1, NT5C3A, ICE2, ZNF780A, EMSY

Column: pcbi.1010761.s009.xlsx-Epi_GEMs-V2619
Genes (42): ZNF552, ZNF764, PDLIM1, KLF11, ABI3BP, EAF2, PCLAF, REC8, TRIM21, SYMPK, NECTIN2, TPP2, HAUS2, ZNF230, SLC24A1, ZNF155, ZNF845, ZNF526, ANXA3, SS18L1, NPRL3, ZNF587B, COQ10A, PHF6, ZNF644, CDC42EP4, RFTN1, FLT4, LGALS7B, GABPB2, SHROOM1, DRC12, STAM, SLC39A8, ZNF567, RPAP2, ZNF600, HIPK3, ASF1A, ISG20L2, KAT7, ZNF280D

Column: pcbi.1010761.s009.xlsx-Epi_GEMs-V2620
Genes (43): CRKL, KLHL28, TUBA1B, DDX3Y, SUSD1, TMED8, RFX5, CCDC32, GATD3, UBR1, DPYD, ZNF324, ZNF256, AGO4, PCIF1, ELF3, H1-2, POC5, RORA, HCK, NCF4, CSGALNACT1, CCDC7, ZNF248, EVI5L, RNF111, BRCC3, LGALS9B, PCDH9, CLDND2, CUL9, MT1G, CSGALNACT2, MADD, ZNF680, KLF8, CTSZ, IER5L, LY6G5C, SSX2IP, FAM13C, HYCC2, MEMO1

Column: pcbi.1010761.s009.xlsx-Epi_GEMs-V2621
Genes (41): RECQL, KMT2B, NOTCH3, DYNLL2, SENP1, VWA1, ZXDA, IKZF5, DHX38, KCNJ2, TAF4, ATF7IP2, FAM217B, ZBTB49, PACS1, SUPT20H, AQP1, RNF138, ZNF384, ZFYVE26, NRAS, COL5A2, NREP, TPP2, GADD45G, RASD1, PRRT2, TMEM200A, INTS3, ARRDC2, KIF13A, ATP6V0A2, ZNF784, ZNF12, SRD5A3, IDE, REC8, PIK3C2A, SLC17A5, ZNF548, ESF1

Column: pcbi.1010761.s009.xlsx-Epi_GEMs-V2622
Genes (44): C1orf21, ITK, JAG2, CXCL1, ATF7IP2, GCH1, H3-5, PDIK1L, CGRRF1, EHBP1L1, FAM43A, TSC2, ZNF430, MBOAT7, ZNF48, MOB1B, TMEM170B, NFYA, NUP58, PPP1R21, GABPB2, MTHFSD, DHRS1, NCOA3, CAAP1, DOT1L, ZNF707, CLDN1, INTS4, FBXL5, CPT1A, CSNK2A2, EFNA1, MSMB, MOAP1, GSAP, P4HTM, KCTD2, MCTP1, B4GALT1, MTMR1, ZNF765, METTL4, ARMCX3

Column: pcbi.1010761.s009.xlsx-Epi_GEMs-V2623
Genes (46): IL21R, BNIP3L, GRAMD4, YTHDC2, CYB5D1, EHBP1L1, SYNGAP1, SH3YL1, CYB5R5, SH2B3, MAN2A1, TIRAP, YY2, EPG5, MT1G, LPAR6, PHLDA2, PTGER4, VPS36, C17orf67, NAAA, NMUR1, NAA16, PATL1, ZNF254, DAPK1, SPHK2, PWWP2A, PACS1, ADAT1, MIEF1, CALCOCO1, OSGIN2, RNF220, STRIP1, PLCL1, CTLA4, DCP1A, FAM8A1, L3MBTL3, ADAT2, CLASP2, LMTK3, HMG20A, BEX2, CD19

Column: pcbi.1010761.s009.xlsx-Epi_GEMs-V2624
Genes (44): ZNF76, ALS2, PRDX1, PCMTD2, RASA3, H2BC11, RNF6, ISLR, MTERF2, ATP6V1B2, ZNF264, TIPARP, DCP2, SEC23A, ZNF573, RFX7, SZT2, EIF5AL1, GBP3, BLTP2, PIBF1, EGR1, NCBP3, STYX, ZEB2, KDM1B, STK39, GLCCI1, TFPI2, RBM12, HAUS3, SPRR2D, KRIT1, ADGRF5, RPL23A, KCTD2, YJU2B, HYAL2, ERO1A, ACP5, POLK, KDM3B, PAQR8, RAB20

Column: pcbi.1010761.s009.xlsx-Epi_GEMs-V2625
Genes (43): ZZEF1, ZC3H8, ZBTB24, NBN, TMEM200A, USP28, NUFIP2, TAF6L, FBXL20, MBNL3, SLC35A3, C19orf33, TRIQK, CCL20, RFWD3, ZNF784, MXI1, KRT18, DOCK11, RABEP2, THAP1, SMAD3, CYRIA, ZNF395, RBM43, TNFAIP3, TPCN1, ATP2A3, HGSNAT, PLAU, FCF1, C2orf76, SHISA2, YJU2B, ABHD13, NSUN3, ZBTB41, HCFC2, FHIT, ZNF510, NREP, CPAMD8, ZNF267

Column: pcbi.1010761.s009.xlsx-Epi_GEMs-V2626
Genes (47): ZNF830, APOBEC3F, ADAM28, MT2A, SLC26A11, FOXK2, NEU1, POC5, NCOA7, SLF2, DNAJC13, TMEM170A, FIG4, NSUN5, MIA3, NBPF3, ASB2, PDPK1, LDLRAP1, SETX, SMPDL3A, CCN2, LYST, RAB33B, ZNF441, ZNF136, ZNF345, ANKFY1, NLRC5, CREBBP, ZSWIM1, TOX, ZNF675, ZNF551, CWF19L1, NR2C1, DEPP1, R3HCC1L, CCL18, TBC1D20, ATP6V0A2, VEZF1, ZNF700, ATP2B4, FGFBP3, FOXK1, HES1

Column: pcbi.1010761.s009.xlsx-Epi_GEMs-V2627
Genes (48): SLC18B1, TRIM5, CREM, PBX3, RBM12, MCF2L2, NPC1, CTBP1, CSTB, AGO2, ZNF703, ZRANB1, CLK2, HERC4, KIF13B, CBR4, NBPF20, SCO2, HAGHL, ZBTB35, TXN, DCP1B, DFFB, EFR3A, MTMR6, TMEM65, MALL, ARIH1, H3-5, ATR, EME2, PTMA, DOCK10, TBCD, PDPK1, ZNF12, UBXN7, MAFF, ASAH1, SIRAL2, PRR5, CUL9, LAMB2, TNXB, DMGDH, GCLC, GGA3, UQCC5

Column: pcbi.1010761.s009.xlsx-Epi_GEMs-V2628
Genes (46): PBRM1, H2AC25, EPHB6, RORA, ZBTB2, DPP8, RAB33A, SUCO, SLC33A1, MTERF1, FBXW11, HPGD, COXFA4L2, MPEG1, ST6GALNAC6, CDK12, CDK5RAP1, TAGLN, CD38, YLPM1, RCHY1, BANK1, FSTL1, KPNA6, HOOK3, DNAJA4, SUPT6H, CABLES2, FBXO44, SLC38A7, TIGD7, KYAT1, CRY1, ARAP2, D2HGDH, GCLM, GALNT2, PPM1F, ANKRD35, DENND1A, SLC10A7, PHKA2, TGFBI, ZNF502, ATM, GXYLT1

Column: pcbi.1010761.s009.xlsx-Epi_GEMs-V2629
Genes (41): PLAC8, CEBPA, NIBAN1, ABI3BP, RNGTT, ZNF217, CNOT10, ATF3, MON2, PGAP3, MX1, UBXN7, INTS8, SERPINH1, OSGEPL1, SLC25A30, ZNF778, ZNF646, ARL8A, TCFL5, PTTG1, OAF, RABGAP1, FZD10, EEIG1, NPRL2, TRIM41, ZNF875, NRF1, EFNA5, KDM4C, SERINC5, B3GALT4, GTF3C1, TMEM191B, NEMP2, C20orf204, BACE2, PALMD, TK2, WDTC1

Column: pcbi.1010761.s009.xlsx-Epi_GEMs-V2630
Genes (43): UBXN7, KLRF1, KLHL26, SIDT2, HGS, CDK10, RNF144B, CSTF2T, USP12, NEK7, PPP6R3, CCL8, LRRC14, DEPP1, NUP50, GATAD2B, DYNLL2, HIP1, MTSS1, SH2D3A, ARNT, AMFR, RECK, MEF2A, ZDHHC17, STAB1, SLC17A5, TCF7, C12orf75, SF3A2, SGK1, KLHL20, PIAS3, TSHZ2, DENND1A, RARRES2, RBM45, GSE1, HSPA2, ALPK1, ATXN2L, ALDH1A3, DUSP16

Column: pcbi.1010761.s009.xlsx-Epi_GEMs-V2631
Genes (42): EFEMP1, CPEB4, CHSY1, FBXL17, TRAF1, ZNF493, BORCS6, RAB12, PLPPR2, SCPEP1, TAOK2, GRK3, ZNF761, STEAP1, RPS6KC1, NCCRP1, ARHGAP17, RESF1, USP24, PDE12, TEP1, NFKB1, ZFAND2A, MAFK, CSNK2A2, FOXN2, SMIM43, AKAP7, KAT7, URGCP, RBM34, CABIN1, SNX29, PIGM, PHLPP2, ACCS, NPLOC4, TMEM106A, PLCB2, DGKA, CBX4, H4C5
